Paper: PMC3786894
Source: Rummagene, which extracts columns of genes from supplementary tables. Genes are given as human symbols even where the study used another organism, and not in the table's order.

Column: pone.0075981.s002.xls-Sheet1-Table_S2_Comparison_of_sequences_of_mtDNA_from_different_mouse_strainsa
Caption: and SAMP1 mice [17] revealed that only four mutations are present in SAMP1 mtDNA (**Table S2**)  Comparison of sequences of mtDNA from different mouse strains. The GenBank accession numbers for the mtDNA sequences of B6, SAMP1, C3H, and NZB are AY172335, AB042524, AB049357, and L07095, respectively. n.p.: nucleic position. a.a. change: amino acid change.(XLS)  Click here for additional data file
Genes (7): MT-CO1, MT-CO3, MT-ATP8, MT-ATP6, MT-CO2, MT-ND2, MT-ND1

Column: pone.0075981.s002.xls-Sheet1-Unnamed_8
Genes (6): MT-ND3, MT-ND4L, MT-ND5, MT-CO3, MT-ND6, MT-ND4
